Paper: PMC7645237
Source: Rummagene, which extracts columns of genes from supplementary tables. Genes are given as human symbols even where the study used another organism, and not in the table's order.

Column: fonc-10-576615.nxml--Gene_markers
Caption: As regard to metastasis-related immune markers (**Table 3**)  Correlation analysis between four identified genes and immune-related markers in COAD (TIMER)CCL2TGFβ (TGFB1)CTLA4CCL5IL10COX2(PTGS2)VEGF (VEGFA)PD-1 (PDCD1)PD-L1 (CD274)CXCL5CXCL8 (IL8)CSF1MMP9CD141 (THBD)CCL22CD11c (ITGAX)CXCL12CCL17VISTA (C10ORF54)CD25 (IL2RA)HGFFOXP3
Genes (12): IL10, CTLA4, CXCL12, FOXP3, CCL5, CCL17, MMP9, CCL22, CCL2, CXCL5, CSF1, HGF

Column: Table_2.DOC-0-Gene_symbol
Caption: We focused our analysis on these 127 genes, which were defined as candidate DEGs (**Supplementary Table 2**)  Shared genes between the targets of the DEmiRNAs and DEGs  Click here for additional data file
Genes (126): POU6F2, SPTSSB, SPOCK3, UNC80, SLC7A14, ATP2B2, PSG4, GBX2, FBXO40, ENPEP, DSG1, PEX5L, SEMG2, C2CD4B, GTSF1, PLIN1, FASLG, FOXG1, HABP2, ABCG5, KIF19, SPRR2B, REG3A, ASTN1, LHX9, S100Z, CLDN19, SCN1A, FAM133A, SLC10A2, KLK12, REG3G, XAGE2, CLSTN2, DUSP9, RFPL2, CACNG1, PSAPL1, DCAF4L2, KL, KCNJ6, CNTNAP4, ELFN2, ALX4, HRH3, MUC5B, SLC6A15, ANKRD34C, CRP, AQP4, TGM6, MUC5AC, GPR83, ANGPTL5, UGT2B4, GABRG2, PLD5, UGT3A1, DLX2, TCHH, ALDH1A2, CXCL5, SMLR1, HSF5, HCN4, CSMD3, ENPP7, SLITRK1, PCDHA9, PCDH11Y, CALML3, LEP, PCDHGB7, SBSN, MGAT5B, ZNF365, PGLYRP3, CHRNA4, DACH2, MMD2, PAEP, IDO1, SPRR2E, GABRA4, SLC6A2, PCSK1, CXCL11, MYO3A, SERPINA1, WIPF3, UROC1, TRIM7, SALL3, FUT9, SCEL, SERPINB2, SLC13A5, ATP2B3, CDH9, KCNN1, CACNG4, FOXR2, GBP5, DGKB, CLDN18, DLX1, DLGAP1, REG4, SH3GL3, CXCL9, SRRM4, SYT16, MYBPC3, TFAP2B, ATCAY, CIB4, REDIC1, CYP2C9, UGT2B7, JPH3, SVOP, IVL, UTS2B, PCSK2, ERBB4, PSG1
